Paper: PMC10261048
Gene lists read by software from the paper's tables and supplementary files (Rummagene). Names were converted to human gene symbols, whatever the organism studied; row order is not kept.

Column: 41598_2023_36245_MOESM1_ESM.pdf-2-From; 41598_2023_36245_MOESM1_ESM.pdf-2-Unnamed_1
Caption: had an intermediate response to formalin and could be found in both groups (Fig. **S1**)  Supplementary Information
Genes (7): CSF1R, CSF2RB, HCK, IL16, IL17A, LCN2, MPO
